Paper: PMC3892287
Source: Rummagene, which extracts columns of genes from supplementary tables. Genes are given as human symbols even where the study used another organism, and not in the table's order.

Column: bph0170-1459.pdf-1-Nomenclature
Genes (6): CMKLR2, GPR12, GPR15, GPR3, GPR4, GPR6

Column: bph0170-1459.pdf-2-Nomenclature
Genes (8): GPR17, GPR20, GPR22, GPR26, GPR31, GPR32, GPR34, GPR35

Column: bph0170-1459.pdf-3-Nomenclature
Genes (10): GPR39, GPR50, GPR61, GPR63, GPR65, GPR68, GPR75, GPR84, GPR87, GPR88

Column: bph0170-1459.pdf-4-Nomenclature
Genes (6): MAS1, MRGPRD, MRGPRX1, MRGPRX2, P2RY10, TAAR2

Column: bph0170-1459.pdf-5-Nomenclature
Genes (25): ACKR5, GPR135, GPR139, GPR141, GPR142, GPR146, GPR148, GPR150, GPR151, GPR152, GPR153, GPR160, GPR162, GPR171, GPR173, GPR174, GPR176, GPR45, GPR52, GPR62, GPR78, GPR82, GPR83, GPR85, MAS1L

Column: bph0170-1459.pdf-9-Nomenclature
Genes (24): TAS2R1, TAS2R10, TAS2R13, TAS2R14, TAS2R16, TAS2R19, TAS2R20, TAS2R3, TAS2R30, TAS2R31, TAS2R38, TAS2R39, TAS2R4, TAS2R40, TAS2R41, TAS2R42, TAS2R43, TAS2R46, TAS2R5, TAS2R50, TAS2R60, TAS2R7, TAS2R8, TAS2R9
